Gene lists read by software from the paper's tables and supplementary files (Rummagene). Names were converted to human gene symbols, whatever the organism studied; row order is not kept.

Genes (6): ACKR2, CENPX, DIO2, DIO3, MAB21L3, UBA7
Column: sensors-18-03148.nxml--Down-Sampling_Combination
Caption: entire down-sampling ratios, and r is the number of the down-sampling ratios to assign. **Table 10**  Combination of two down-sampling ratios (DR: down-sampling ratio)D1D2D3D4D5D6D7D8D9D10

Paper: PMC6164630
